Paper: PMC5833874
Gene lists read by software from the paper's tables and supplementary files (Rummagene). Names were converted to human gene symbols, whatever the organism studied; row order is not kept.

Column: 41419_2017_Article_60.nxml--Gene_or_region
Caption: NB formation are abnormalities in sympathoadrenal cells that derive from neural crest cells (Figure **1**)  Frequency of germline and sporadic genomic rearrangements in NBALKMYCNLIN28BTERTATRX17q1p3611q1
Genes (5): ALK, ATRX, LIN28B, MYCN, TERT
